Source: Rummagene, which extracts columns of genes from supplementary tables. Genes are given as human symbols even where the study used another organism, and not in the table's order.

Genes (14): CH25H, CTLA4, CD80, LTF, CD274, CFI, C5AR1, PDCD1LG2, RAB33A, TAGLN, PDCD1, GAPDH, CD86, RNASE2
Column: supplementary_table_1_bbab032.docx-0-Genes
Caption: The primers used for qRT-PCR are summarized in **Supplementary Table 1**  Click here for additional data file

Genes (127): CSF1R, KCND2, MAD2L1, EFEMP1, FBLN5, AEBP1, SRPX, HAMP, PLA2G5, DPYD, SYNPO, SRPX2, COL6A3, SLPI, ABCC3, SLN, ASPM, COL5A1, SERPINE1, VSIG4, PLAAT1, PRIM1, IGFBP6, STMN2, ADA2, MAN1C1, FCGBP, RNASE2, MGP, TAGLN, AHNAK2, C3, C1S, ADM, CCN1, TREM1, PTX3, PAMR1, COL1A2, CD163, HP, C5AR1, GNG4, PLA2G2A, CA12, C1QA, FCGR2B, AKAP12, OIP5, CLEC5A, TNC, CFI, DTL, C1RL, ERBB3, FERMT1, SERPINA1, MOXD1, CENPU, EMP3, STAB1, CCNA2, COLEC12, CHI3L2, RAB33A, PBK, MAOB, ECT2, CDC20, PIMREG, MAFB, TIMP1, TOP2A, EZH2, CCL2, PI3, MS4A4A, KLRC3, KIF15, CDC7, KIF11, GINS2, CP, TOX3, COL3A1, NDRG1, LTF, POSTN, BIRC5, CXCL14, NAMPT, CHI3L1, SPC25, PDPN, UBE2C, SERPINA3, DCX, HCLS1, CCNB1, GPR17, ITGB2, NNMT, DLL3, DLGAP5, CD44, F13A1, CH25H, TTK, SOD2, CAV1, CD14, CCNB2, S100A8, STEAP3, SLA, CYP1B1, ABCA8, FANCI, NIBAN1, ANXA1, SERPING1, ALOX5AP, PLTP, GLIPR1, CENPF, GFPT2, ANGPTL4
Column: supplementary_table_2_bbab032.docx-0-Genes
Caption: including 41 upregulated and 89 downregulated genes in the high mRNAsi group (Figure 3C, **Supplementary Table 2**)  Click here for additional data file

Paper: PMC8425448
